Source: Rummagene, which extracts columns of genes from supplementary tables. Genes are given as human symbols even where the study used another organism, and not in the table's order.

Genes (14): AGRN ANGPTL4 CIRBP SLC16A3 HLF AKR1A1 SH2B1 SOD1 CDCP1 GPC1 RBCK1 HMMR B4GALT1 DDIT4
Column: DataSheet_1.docx-1-Gene
Caption: finally achieved the difference multiple of HMMR in 12 different cancers. As listed in **Table S1**  Click here for additional data file

Genes (5): SLC16A3 CDCP1 HMMR ANGPTL4 DDIT4
Column: DataSheet_1.docx-2-Gene
Caption: finally achieved the difference multiple of HMMR in 12 different cancers. As listed in **Table S1**  Click here for additional data file

Paper: PMC8435795
